Paper: PMC11521501
Source: Rummagene, which extracts columns of genes from supplementary tables. Genes are given as human symbols even where the study used another organism, and not in the table's order.

Column: Supplementary_material-Suppl.1-s1.docx-4-Analytes
Genes (21): CCL1, CCL2, CCL20, CCL21, CCL22, CCL3, CCL4, CCL5, CCL7, CCL8, CXCL1, CXCL10, CXCL13, CXCL5, CXCL8, CXCL9, IL10, IL27, IL6, PPBP, TNF
